Paper: PMC4562201
Gene lists read by software from the paper's tables and supplementary files (Rummagene). Names were converted to human gene symbols, whatever the organism studied; row order is not kept.

Column: 12920_2015_Article_131.nxml--Pathway
Caption: we identified several pathways that are involved in immune/inflammatory, cancer and neural diseases (Table **3**)  Genes and genomes pathway analysis of miR-146a target genesApoptosisCancerSLC22A3ERBB4NOTCH1SMAD4CSF1RDOT1LPTGFRNIGF2BP1BCL11ARAD1HIC2MLL2EDNRBNOVA1ABL2Mapk pathwayCell differentationSRP14PSMD3GDNFSEMA3GMED1LIPAROBO1Metabolic pathwayPGPDLSTDGKGNeural diseaseMYT1LRRTM2GRID1SORT1SYT1NPAS4DNAL1Binding proteinHNRNPDSignal trasductionNUMBCNTFRKCTD15NF2KLF4SCN3BNLGN1RIMS2Cardiovascular diseaseEIF4G2Ubiquitin pathwayFBXW2WWP2DTLTrasport proteinSH3GL2SLCO3A1GOSR1SLC39A1BTG2EnzymeADARB1USP3KDM2BSIAH2CASKCNOT6LTRDMT1MPPE1DCP1ADLGAP2Kinase protein associatedPCDH1Prion diseaseInfection diseaseTAF9BCD28WASF2SRSF7Trascriptor factorEIF5A2SP8SOX5Endocrine systemTP53RKCellular antigenMirna survelliance
Genes (68): ABL2 ADARB1 BCL11A BTG2 CASK CD28 CNOT6L CNTFR CSF1R DCP1A DGKG DLGAP2 DLST DNAL1 DOT1L DTL EDNRB EIF4G2 EIF5A2 ERBB4 FBXW2 GDNF GOSR1 GRID1 HIC2 HNRNPD IGF2BP1 KCTD15 KDM2B KLF4 LIPA LRRTM2 MED1 MPPE1 MYT1 NF2 NLGN1 NOTCH1 NOVA1 NPAS4 NUMB PCDH1 PGP PSMD3 PTGFRN RAD1 RIMS2 ROBO1 SCN3B SEMA3G SH3GL2 SIAH2 SLC22A3 SLC39A1 SLCO3A1 SMAD4 SORT1 SOX5 SP8 SRP14 SRSF7 SYT1 TAF9B TP53RK TRDMT1 USP3 WASF2 WWP2
